Paper: PMC4700957
Source: Rummagene, which extracts columns of genes from supplementary tables. Genes are given as human symbols even where the study used another organism, and not in the table's order.

Column: evv226.nxml--Gene_Name
Caption: and primers used are provided in supplementary tables S9 and S10, Supplementary Material online. **Table 1**  NSS in nDNA-Encoded Mitochondrial Proteins with Correlated Genotype Distribution to the mtDNA Geographic PatternaPOLRMTACO1NDUFA5LYRM4MARS2ACAD9AARS2ETFAMRPL30P32TCIRG1SDHCTAP1PHYH
Genes (13): TCIRG1, AARS2, ACO1, SDHC, PHYH, POLRMT, MARS2, MRPL30, ETFA, ACAD9, NDUFA5, LYRM4, TAP1
